Gene lists read by software from the paper's tables and supplementary files (Rummagene). Names were converted to human gene symbols, whatever the organism studied; row order is not kept.

Genes (751): CNN3 CPEB3 STX17 RO60 RASA2 AAK1 PARD3B BDP1 EHD1 PHACTR3 CALU CCDC186 DPH6 NCOA7 B3GNT2 TMEM17 ARMCX5-GPRASP2 SIX1 FAM227A SLC35E2B ARHGEF17 PAIP2 ZFHX4 ZFPM2 GPATCH8 ACVR1C NUFIP2 SNRPB2 SH3GL1 JKAMP ERRFI1 MIEF1 JCAD APOO ZFR CCDC82 RIMS2 TP73 FAM81A OPRM1 KMT2C UBE2W PDIK1L DNAJB14 ARID4B MAP3K1 CLOCK CDR2 PDS5B PPP4R2 TFAP2A SCN8A ANGEL2 CSNK1G3 GLRX3 PLK2 AFF3 STXBP6 EDEM3 DGKH TMA16 GTF2E1 ZNF557 USP18 ARL2BP SEC23A TSSK1B VAT1L PI4KB NCS1 SESN1 PTHLH AGFG1 ZNF711 TSC22D2 TMOD3 LBR SLC4A7 HMGB3 REEP1 THAP1 SULF1 MSANTD2 WASF3 XG RASSF8 TMEM245 GNAQ TRIM23 SLC24A4 CNKSR3 RBFOX1 NDN RECK ARGLU1 SFXN1 TMEM170A PPM1E PUM2 TFPI PRKN DCAF17 PTPN22 RIPK2 KPNA4 LIN7A TENT4B FASTKD3 CLVS2 SCAI RND3 SLC4A4 EFNA1 YAP1 RBM26 TMEM33 DNAJB9 CAMSAP2 DCT VLDLR TBC1D22B KCNQ3 LAMC1 RAB11FIP2 EIF4E2 LCA5 QKI BNC2 SEC24A NTF3 SLC25A36 SIKE1 SEMA3F COPS8 NPM1 TAF9B ITGA1 PRKACB SLC14A1 CNOT9 OXR1 NFIA CLIC4 SANBR SYVN1 FNDC3B RAB8B ELOC SLC35A2 CFL2 SGIP1 GSTA4 MEX3B SYNJ1 SLC15A5 CNST HSPA13 FLII CASK TMEFF2 FARP1 ELMOD1 LCORL RAPGEF2 AMFR PPHLN1 TMBIM4 PCLAF YWHAB FN1 PICALM USP27X GOLGA1 ZNF302 TOB1 RPS6KA3 XKR6 ZCCHC24 SLC39A14 ZEB1 DTNA NOG HS3ST3A1 A1CF PHACTR2 BRWD3 RBFOX3 SNX16 PGM2L1 THSD7A RAB21 ZSWIM4 GJC1 RDX UBXN8 PPP1CB RSPRY1 RTF1 TBC1D12 HNRNPD CEP350 ZFAND6 SERPINI1 ARIH1 NAP1L5 CCNJ GPATCH2L NCOA4 ELK3 TMEM170B RNF38 ELAVL2 ROBO2 VASH2 MATR3 CHRDL1 PPP1R9B MAP2 LONRF2 SHROOM2 LRRC8A KLF4 LRRC58 MAP4K4 PKIA HDHD2 IQCJ-SCHIP1 FRMD4B DCBLD2 PRKAR1A SRF ZEB2 ZYG11B FSD1L ZNF532 KRT80 LHFPL6 GXYLT1 PAG1 HIPK1 BLCAP SLC1A2 KANK2 CRKL ALG2 CBX4 NRXN1 LRP1B SCAMP1 DCUN1D5 ALDH1A1 AP1AR RNF180 TUBB CNOT6L IMMP2L ANKRD40 CYTH3 GTPBP10 LMO7 FUT9 SLC35B4 UTY FRMD6 IGF2R PPP2R5E PKD1 CATSPERT TMEM164 PSTPIP2 WWC3 NBR1 YPEL1 LATS2 USP6NL PHC3 ENO4 SIX3 WASF1 MOSMO PPP2R1B SLIT2 ULK2 RTKN2 ELMOD2 DNAJB6 MBOAT2 FSCN1 ADIPOR2 GPRASP2 ATL2 CCNE2 USP43 ATAD2B MKLN1 BICC1 SGCE CHMP5 CHSY1 CNTFR EVI5 MINDY2 FAM227B C5orf24 ANK3 ETV5 RRP15 FSIP1 CDC73 KCND2 OSTM1 MAP4K5 STK4 DGKA RABIF PTGER2 TIMP2 SERINC1 MYB IPO7 FRMD4A SLC30A7 CNOT6 MBNL3 PPP1R18 SLC6A15 CSMD3 S100PBP NUP160 FLI1 FSTL1 JUN GPR180 OSBPL11 HECTD2 NOVA2 GMFB PROK2 UBQLN1 NUDT4 USP25 CLASP2 SECISBP2L ANKRD44 MXD4 UBAC2 ETS1 HS3ST1 DNAJB5 ZBTB35 MSL2 PI4K2B IKZF2 PRDM1 PAPOLA DNMT3B CDYL2 JAZF1 CADM1 SUPT20H ARL5A FBXW7 TAP2 MGAT2 PNISR BLOC1S6 MAGEC2 PHF21B PPM1F MTMR6 SLC6A11 TM7SF3 GLI3 PLPP3 SRI C6orf120 WAPL AMBRA1 HOOK3 BAP1 NFYA RGL1 FUNDC1 MED13 DOCK4 ASAP1 RNF19A GAB1 RANBP10 LPAR1 TSC22D1 OTUD4 MTF2 ROCK2 GARRE1 PIKFYVE MARCKS GEM NRBP1 PLXNC1 MXD3 EIF2B5 EXD2 ZBTB10 NANOS1 GAS2L3 MSN SOX2 RFTN2 TBCA PCMTD1 KIF14 KHDRBS1 NCOA2 TLL2 PTAR1 CCDC177 ACVR2B EFNB2 ZFTA NOVA1 DUSP1 CORO1C MARF1 PPP1R10 HYCC2 SBF1 GUCY1A1 GPM6A ADCY2 ELL2 ZNF224 ANLN DPY19L1 CDH11 NYAP1 PABIR3 ZC3H6 ATP5F1B HOXA5 GOLGA7 ATXN1 ZDHHC17 HS2ST1 TBL1XR1 LOX B4GAT1 GIGYF1 CKAP4 MPDZ MBNL2 GNAI3 TMX4 RHOT1 RPS6KB1 MSTN RNF2 TIFA EGLN1 RIC1 B4GALT6 DACH1 SLC16A2 ADH1B NTRK2 ACADSB KDR MMD PPFIA1 WIPF1 RNF169 EP300 PHEX SHOX2 VEGFA KIF11 WNT16 CEP97 SPAG9 NAB1 CRTAP GPR158 PTPN21 C11orf87 DLC1 TLN2 ZC3H4 PIM2 YTHDF3 DESI1 DNAJC10 SHCBP1 CPED1 PPARA BLTP3A PITPNM3 AP1S2 UNC80 LIN28B TMX1 SYDE1 SYNC TIAL1 SBSPON ELK4 IER5 COG6 CECR2 TLN1 UBE2I N4BP2 PCDH7 PPWD1 FBXO30 HNF1B TRAPPC8 CEP85L KANK1 MCFD2 HMBOX1 AKAP7 INSM2 CTNND2 MAPK7 ZKSCAN8 MAP4K3 C15orf40 IKBKB SLTM PHTF2 RBSN PLS3 RANBP9 DZIP1 ACACA TCAIM ADRB2 FBXO33 PRDM16 B3GLCT FBXO22 GPR173 CEP41 LRP1 PCSK2 STRADB DENND5B FEZ2 FYN CBL SCD ATP11C FAM8A1 ESRRG TAF12 FUBP3 RSRC2 SLITRK1 SESN3 C19orf12 SLC6A1 ERICH4 STRN UBE2D1 NR3C1 YWHAG XKR4 KDSR CASZ1 NDNF NEDD1 CYTH1 CREBBP SMARCD1 SOX1 NIN PIK3CA CASR SRGAP1 THAP2 NOTCH1 ANO5 CHRM2 RUSC2 EPS8 SASH1 MIER3 CALN1 ASH1L ADAMTS3 CTDSPL2 MPRIP AFF4 NCAM1 TBX18 ATP6V0A2 ZBTB38 CDK17 SLC38A2 GABRB3 RAP2C FOXG1 ARHGAP6 IPO8 YPEL2 SIRAL1 SRP72 SLF2 CPPED1 VASH1 CASP2 HAPSTR1 HIPK3 SCRT2 SWAP70 NSD2 CDYL CHRNA6 NFIB NCK2 RDH10 GIT2 NPC1 CNTN1 SUZ12 RRAS2 HTR2A RPRD1A NRG1 FHL1 GTF3C4 ZNF217 PHF6 HOOK1 GRAP2 DIXDC1 FIGN CAB39 SCN5A JAKMIP2 ZFX INTS8 TOGARAM1 ZNF697 CLIP1 DPY19L3 ZDHHC21 CCNYL1 PLCL1 IGSF10 KYNU PTPRZ1 ZBTB20 DNAJC3 SNAP25 KLF6 PSAT1 FIGNL2 NR5A2 PTPN12 TBCK SUSD5 BCL11B GABPA MMGT1 ZMAT3 FERMT2 EPHA5 OCLN ORMDL3 TRHDE LARP1B MYZAP CRH RAP1B MFAP5 CDH20 GLCCI1 SYNCRIP XKR8 PPP2CA TRIM71 LEPR SPTSSA BAG5 MTMR9 SEMA6D KLHL29 RIMKLB DNA2 FOXN2 KCNMB1 PTPN14 PMAIP1 MIB1 KCTD8 ADCY9 MON2 NECTIN4 C4orf46 PRKG1 FAT3 EIF5B GABBR2 CERS6 POLK BAG6 TRMT9B ZNF326 WDR82 GATA4 CNEP1R1 UBE2R2 EXOG TAF4 UBA6 HDAC9 ENOX2 DDIT4L PLPPR4 CUX1 DENND1B SLK PPM1B ARHGAP20 BPTF MAPRE1 TMEM135 PRTG FOXF1 PSIP1 KDM7A ERG DENND5A STYX PTBP3 TRIM33 SLC39A8 PPP1R9A MEX3D WDR91 RBFOX2 RNF5 CLASP1 ARL15 PCDH19 CYP11B1 SDC2 ANKRD33B TBK1 ZFY
Column: media-9.xlsx-GENE_all-Unnamed_42
Caption: the total 64 miRNAs identified, 50 had targets commonly predicted by all three software (**Supplementary Table 7**)

Genes (215): MAP2K1 SIPA1L2 MRO MTUS2 C20orf203 NOX4 THSD8 GALNS DDX54 TNC S100A7A NTN1 SEC31B DGCR6 THRB TIFAB RNASEH2A ISLR2 GALNT12 CBX5 RAB40C AP1M2 AMER2 NF1 HEMK1 MECP2 OTX1 MGAT1 CHRD HSH2D PPP1R1B MTMR1 RPL10 VWCE CHD5 NR2E3 CISD3 PTGFRN CLMN PCDHB12 NCOR2 HDDC3 JCAD ULK1 MMP2 PRPSAP2 FGFR3 CSGALNACT2 SETD2 NPAS4 APC PARVA PIK3CD DNAJC17 TTC38 PPM1E DCANP1 UMPS C12orf43 RBFOX3 HS1BP3 KREMEN1 SGPP2 COPS6 PTGIS LRRC1 LOC128125816 RPL38 CLCN6 FGF19 SLC26A1 TCTN2 SOCS3 ZNF514 PLEKHA4 AMOTL1 ERC1 ARHGEF5 ATP8B3 WDR5 SLC25A35 ZDBF2 ZNF346 MAPKAP1 POLR3H CUEDC1 SULT4A1 CD22 FRMPD3 NRDE2 SMIM22 NPNT TMEM231 ZBTB16 SSTR3 LONP1 BPNT2 FLT3LG CCDC85C ELP6 PEAK1 TMEM181 PFKM NABP1 MIDEAS MGRN1 PRR5 TRIM3 CAPN8 S1PR4 SLC1A7 GPT2 CNTNAP2 PRICKLE2 FGF2 ANGPTL2 C10orf143 SRSF3 TIMM10B SH3TC1 DYNLT3 LHPP XYLB LAIR1 DYRK1A RBP1 C19orf47 C2orf68 TANGO6 RPS15A SLC29A2 RNF41 MBD3 METTL16 L3MBTL2 ANK1 SHFL KLF2 LCOR GREM2 B3GALT5 BORCS5 GPR132 ZNF793 VIPAS39 ABHD12 MAPKBP1 CCN4 CPEB1 BAK1 MKX GNA11 DIABLO MAVS COG6 REPIN1 CALN1 C2orf72 POLRMT LDLRAD2 RBM33 TRIB1 ABCA1 KXD1 ZNF324 AJAP1 APOL3 ZNF697 BAHCC1 CYP2W1 IGSF9B INSR GPR173 HLCS APOL1 RNF44 ZDHHC23 SPG21 ARID5B JPH1 TRIT1 ARPC4-TTLL3 TMPRSS7 SPIDR MYO6 MICALL1 PTCD2 KANK4 CAMTA2 CABP7 KCNJ1 TMEM185A ILF3 XKR5 AMOT CHD4 SPATA31D3 ABCB5 TMEM201 MED1 CPAMD8 MYO18B RTP5 C19orf25 GABRD ATP5F1D TMEM215 FGF4 APBA1 SCAMP2 FOXK1 ITGB6 OXLD1 PIGG FUZ
Column: media-9.xlsx-GENE_all-Ov_miRNA_EV_15
Caption: the total 64 miRNAs identified, 50 had targets commonly predicted by all three software (**Supplementary Table 7**)

Genes (34): B4GALT1 RHPN2 BBOF1 GPX1 SSTR3 NCOR2 DAPK1 SRP19 XKR5 TRIB1 ABCA1 FHIP1B TNC LITAF FAM234A PRR5 MORN2 NCBP3 USP9Y ZDHHC23 C2orf68 FLII ASPN SETMAR RMND5A FUZ PIH1D2 KCNC1 ZFHX3 ACVR1B LAIR1 SHISA6 ROR2 NKAIN2
Column: media-9.xlsx-GENE_all-Unnamed_44
Caption: the total 64 miRNAs identified, 50 had targets commonly predicted by all three software (**Supplementary Table 7**)

Genes (11): TXK ZFHX3 TRAF3 GFOD1 CYBC1 B4GALT1 PNMA6A ABCA1 RPL10 GPX1 ASPN
Column: media-9.xlsx-GENE_all-Unnamed_45
Caption: the total 64 miRNAs identified, 50 had targets commonly predicted by all three software (**Supplementary Table 7**)

Genes (48): LPL NUDT3 HNRNPA3 BMP1 LSM8 DMGDH PRICKLE3 FAAP20 TRMT11 KCNK12 TMEM33 CLMN ZNF208 PANK2 USP38 NRDC NCAM1 MMP9 CALCB SENP6 CDC42SE1 TMEM212 DUSP5 ARSI EIF1 HGSNAT STARD5 GIT2 MPPED1 PTCHD1 PPARA PJA2 ACTN3 HYCC2 CCDC50 SETBP1 VSTM4 SLC26A8 POLR3A C10orf53 DYRK3 LYRM2 ZNF654 WHRN PLA2R1 ASXL1 OR6J1 MRFAP1
Column: media-9.xlsx-GENE_all-Ov_miRNA_EV_16
Caption: the total 64 miRNAs identified, 50 had targets commonly predicted by all three software (**Supplementary Table 7**)

Genes (626): RPL37 BACH2 RUNX1T1 PSMD1 SH3GL3 CCND1 STRBP RFX7 ZNF276 TRIQK ARF3 TPT1 MSS51 CDYL TAOK1 TGFB2 ZBTB18 PGAP1 DHX40 ZFAND5 PRKD3 HACD2 NR2E1 AMY1C GINS4 NEXMIF FERRY3 H3-3B OAS1 RLIM MAP4 EDNRA NPC1 GJA1 COQ10B INTS11 RBM43 OGFOD1 MSANTD7 TMEM47 HS6ST3 CEP152 ADGRL3 ZNF526 KLB ERBIN MTERF4 CASD1 ZNF385D ZDHHC2 ZMIZ1 POU2F1 DCN DCAF16 SMG7 CALR GRIP1 DAZAP2 CECR2 RBFOX1 GNB2 EEF1A1 MTCL2 RPS25 MEI4 CYB561 CARM1 SLAIN2 CHD7 CLIC6 GEN1 GRSF1 HNF1A CNTRL CD48 MYO5A CNN3 POGZ SRGAP2B VWC2L ARF4 TH MACIR TLK2 ACTN3 XPR1 BICD1 KLF7 TTC14 ABCC5 SLITRK4 SHC3 VWA8 KCNS2 KHDC4 TMEM94 CFL2 NRP1 RBBP4 ZNF354C TMED7 PAFAH1B2 CRISPLD2 YWHAZ FOXO1 SLC3A1 AP1S2 MAPRE1 SPOCK3 GNB4 BTBD7 NAT16 CNTNAP3 DDX6 CHD1L RYBP PCDHA4 SPIN1 KBTBD6 TNPO1 CSNK1A1 FBN1 GLTP GADD45A DAZAP1 CDC42BPA MAD2L1 TBC1D12 MAVS GOLGA6L6 PIGB BDH1 SLC8A1 QKI SUMO2 ZNF573 CSF1R RPE ZNF283 ITK ST8SIA3 RBM39 MARK1 HSPA5 KIAA0408 NEDD4L SRSF5 DMXL1 KIF26B OSTM1 CNGA3 SMURF2 GRK3 RFC5 KCNJ1 AKAP19 TRAF4 PDCD2 ZNF30 NCOA2 PAX7 IL1R1 KIZ CREBBP NAP1L1 SLBP MGAT4A GPR137C ZBTB34 WNK1 DAZ3 NHS SMAD2 THAP11 PAK1IP1 ZNF354A JAZF1 TSPYL5 LYVE1 CD47 ANKRD49 LRRC17 ZNF813 MS4A2 RAPGEF5 MCL1 YOD1 AKAP13 DPYSL5 TCTN3 PDE4DIP ERBB4 MB21D2 OTUD1 TKTL2 ANKRD12 FAM114A2 CEP350 DAZ1 SPAG9 CCER1 TXNDC15 CNTN1 HERC1 FAM76B AMY2B CGGBP1 COL5A2 PNPT1 RYK RREB1 PODXL ZNF525 PAPOLB SYT16 LHX4 CEP63 KAT7 WDR45 FAM241A FREM1 ITGB6 KPNA4 RBPJ GATAD2B FAM171A2 PLA2R1 TBC1D20 NKTR RNMT DNAL1 RELCH SAMD3 GPR37L1 YPEL2 DAZL AKAP6 LONP2 SERBP1 NETO1 ZNF124 PAK2 PLXDC2 AMY1A ACOXL NUB1 POLR2J3 ZDHHC19 ARL14EP FGF14 RBM18 ZNF527 BRPF1 ARID4A FAXDC2 ATP8B4 NOXRED1 KDM4D DDX18 MGAT2 PLCXD3 SLC30A5 AFF2 MAFB SFT2D2 FNDC3B ATRN CD226 SANBR EMSY SLC26A2 DCX IVNS1ABP GALC GPRC5B C6orf89 FKBP10 FAABTP BTG1 AGO2 TNRC6B SOX4 EMC9 MCMDC2 AMMECR1 AMPD3 ATG10 SDCBP DACH1 CSDE1 PHLDA1 CASP7 FBXO41 ZNF778 CNOT8 CYCS ATOSA GPAM NBEAL1 RAB33B IGSF6 DOCK4 PIGK PRSS23 VANGL2 NTM CD80 CREB1 MAK EIF1 USP38 MTHFD2 KLF14 AMY1B AGPAT3 ZNF75D WAPL HOXA1 SAR1B DSG1 ZNF704 OR11G2 MARCHF7 UBXN4 ACADSB F9 EML1 MRGPRX2 WWTR1 SNRPB FAT3 DCP2 DCUN1D4 HCCS FGF9 SEPTIN3 ENAH TXNL1 CDCP1 LAMP1 COPS2 AJAP1 MAP3K10 LPIN2 PBX4 TMEM87B CDC14B PLEKHH2 NKAP RGS17 NPTN PPP1R1A SOX11 KIAA0586 WNT2B RBMX TSLIG3B MTAP DHX32 RIF1 TMED10 PHEX RPL32 GALNT1 ZNF827 MAP3K7 CRABP1 ZNF654 PBX1 KCNJ6 STRAP PRMT6 BRD4 IGDCC4 DUSP16 PPP1R2 TMEM38B KDM4A KCNJ3 TMEM151B WDR6 LMCD1 TXNDC11 AQP2 RNF152 DMGDH OGA TSEN15 CBLN4 TCEAL7 MMP9 C5orf24 MTM1 EIF4E RPS6KA5 SMAD4 SCAF11 ABCD3 ARMCX5 TMEM212 THSD7A RIOX2 THSD4 PTCD3 FCER1A MCMBP ADNP PRPF40A FAM204A RASSF3 NUDT4 DCLK1 GMFB TUBA1B EEA1 HSBP1 GOLGA6L22 SVIL ZNF843 INTU TRIM35 ZC3H6 NFIB AKIRIN1 HAPLN1 TMEM245 ANTXR2 SLC20A2 PRKCI TMEM185A CMTM3 SLC24A5 USP42 RAPGEF2 GABPA EOMES ABI2 IPO7 PTPN2 RSRC2 ZC3H13 RNF168 DTNA CCDC85C ZNF426 DGKH FAM91A1 RCAN3 SLC24A3 MORN2 MYCBP NUDT11 CDAN1 KLF6 NR2F2 DCAF8 NUTM2D ITGAV PEX12 LRRC58 ATXN7 WWC2 ACOT13 ZNF148 ZDBF2 CD209 TPD52L1 TOGARAM2 SMARCC1 CDH6 PROX1 CNRIP1 CAPZA1 HCFC2 POLR3A HYCC2 CPD PPP1CC FBXO45 HDAC4 APPBP2 CDC14A DNAJC24 ZBTB5 ARID2 SLC25A13 ZCCHC10 EFEMP1 ETV3 TPR CELSR2 MARCHF3 IRF3 CPSF6 PPP3R1 SMIM13 PAFAH1B1 FAM227B PCDH9 CBX8 ADCY5 RNF38 PAX6 REV3L TMEM200C AGPS MINK1 PIM1 PURA CREBRF ZBTB37 CDC6 NEDD9 SNX3 CNBP NR3C1 RTL5 CHL1 MAN1A2 SAMD8 CBX3 IGF2BP2 TRMT10C SCARA3 FAM221A RIMKLA SOCS2 SSR3 RBM7 PRELID3B UTP25 KBTBD7 DNAJC19 STXBP5L XKR4 NF1 TMEM127 ARHGEF33 HIPK1 AKIRIN2 MAST4 LRRC36 RPL30 DNMT3A DPAGT1 TBC1D24 C9orf72 URI1 FGF7 DAZ2 FRMD4B ELOVL6 ZNF780A FXR1 E2F5 RIC8B HGSNAT ATXN7L3 NAB1 DEPDC1 PPM1A GSK3B RPA1 NPEPPS MAK16 RMP64 SLC25A16 CDK8 TLCD4 ASIC1 CSNK1G1 SETD2 TIAM2 CCNL1 UBE2W NREP JAKMIP2 TMEM164 DAZ4 PCDHB1 C18orf54 ORMDL1 CCDC71L CSNK1G3 MTMR1 GSTM2 SRSF10 ABCD4 CDC37L1 GRIN2B SS18L1 CNOT7 GPR61 OTP RSBN1 WDFY1 UBE2D2 NRIP1 ARMC2 KAT2B UBN2 WTIP FLRT2 DENND2D BMP3 EPAS1 FREM2 H3-5 JKAMP C1orf198 PHC3 RAP2A ANKRA2 ROCK2 PIK3IP1 AP3M1 LAMP2 VPS36 HNRNPDL BRWD1 LLPH USP12 TUBB6 ETNK1 MED26 SLC5A5
Column: media-9.xlsx-GENE_all-Unnamed_47
Caption: the total 64 miRNAs identified, 50 had targets commonly predicted by all three software (**Supplementary Table 7**)

Genes (151): KCNJ1 MCMBP TPR KDM3B CAPZA1 POU2F1 SUMO4 TSPAN13 USP12 KHDC4 ACKR4 MYO5A CACNA2D1 ADNP SENP5 SF3B1 ZNF138 SMG7 DNAJB14 MOCS2 TAB3 PKD2 CYBRD1 TBC1D20 GSK3B EPHA5 TCEAL7 CDK1 GRSF1 TBC1D24 ACTR8 MDFIC RIC8B LARP4B KBTBD6 DUSP16 FHL3 SH3GL3 RREB1 HSD11B1 MIPEP ARMC2 ARPC2 FAM114A1 SLC35A3 CNN3 HSDL1 DNAJC6 NOXRED1 PROX1 ZDBF2 DHX32 ZBTB34 PTPN2 QKI FMN1 PPP6R3 TRMT10C GJA1 VKORC1L1 CNOT6 VXN CAPZA2 CDK8 CREBRF CDC14B CSDE1 CHD7 PIGA SLITRK4 TBC1D12 HDAC4 IFNA2 GNB2 ITSN2 DIO3 UBXN4 HNRNPDL GPAM NPEPPS MTM1 JAZF1 LRP8 MGRN1 RBFOX1 USP9X WAPL MS4A1 S1PR1 IREB2 RBMX PRKD3 MTMR1 CBLN4 AGPS PLEKHH2 ELOA ROPN1 FAM241A RFX7 ZNF704 MINDY3 DYDC2 KIF1B KCNK9 CNTRL GADD45A BRPF1 UBE2N CREBBP DNAL1 TPM1 CFL2 WNK1 AKAP6 ERBIN BACH2 TNPO1 ARL14EP RBM15 CAMTA1 ZC3H6 CCDC15 C18orf32 CYCS ZNF559-ZNF177 USP53 C5orf24 MSS51 MMACHC CCND1 SLC35F2 SS18L1 ZNF827 PPARA RYK DHX40 CALR CDC50A POU4F2 DACH1 RAB33B ROPN1B N4BP2L1 ZNF697 TPD52L1 CLGN RPL17-C18orf32 TRIM35 TKTL1 SNAP29
Column: media-9.xlsx-GENE_all-Unnamed_48
Caption: the total 64 miRNAs identified, 50 had targets commonly predicted by all three software (**Supplementary Table 7**)

Genes (145): STPG3 KCNH8 KDM5A TMEM217 TMEM68 NUPR1 CSMD2 GSTT4 MSH3 ZNF692 SLC13A3 DNAJC15 RBMS1 TPP2 HS3ST1 KCNH5 PIGL PRDM6 C8orf34 PPM1K DAPK2 PSMD7 MOCS2 MBNL3 LCLAT1 FOXO1 LIN54 PLEKHA1 XRCC5 PIGT ZNF322 TULP4 GPD2 MAP7D3 STRADA MAP3K12 KIF15 GPR139 RBM39 PABPC1 STC2 FPGT-TNNI3K SMCR8 ADAT2 RNF11 SPIRE2 PTPRE ZFAT RASSF5 ENTPD1 HERC3 STMN4 PATE4 KCNQ5 ABHD12B TRIM44 ETFA TCHP CNTNAP2 CYB5R5 KDM6A SRSF1 CHMP3 CP ENOPH1 SLC35D2 NDRG3 P2RY1 RPAP2 GP1BA C1orf21 FGD4 LRRC15 DLAT NOL10 FAM227A USP8 WDR74 RAB3GAP2 NCAPG TMEM109 PRND MPEG1 SLC25A29 ADGRA3 MDGA2 ACSM5 PGBD4 USP49 CEP350 AP2A2 LANCL2 CHD6 TOP3A GLYATL1 ULBP1 PGPEP1 DECR1 ZNF37A SPATA31D4 PCTP PAQR3 RAI14 NSUN4 PSMC3IP UGT1A1 APEH DONSON TMEM181 XPR1 TPH1 ESR1 SLC24A4 SELENOK SCRN1 SLC17A5 CSNK1G3 ALPK1 FECH SENP2 DMTF1 VGLL3 PSMA3 SLC5A11 PIN4 TRIM24 ZBTB14 UBA6 RAPGEFL1 TMEM200C CEP76 ACACB PNRC1 ACTR3 RHOQ NFIB MED29 LIMD1 SMAD2 SAMD5 CMSS1 TCEANC2 TENM4 RBMS3 LPGAT1
Column: media-9.xlsx-GENE_all-Ov_miRNA_EV_17
Caption: the total 64 miRNAs identified, 50 had targets commonly predicted by all three software (**Supplementary Table 7**)

Genes (1520): GDA TRMT5 EFCAB14 AGO1 RAP2B DFFA AOX1 RAB6C MYEF2 KIF5B MAPRE2 PAG1 HS2ST1 PCYOX1 STXBP5 ATL3 RCBTB2 PPP2R3C PURA ALOX15 EPHA7 ZNF189 GABRA2 GAB1 XPOT CCSER2 THUMPD2 XPO4 HBEGF ZNF385D UHMK1 COL25A1 GPR137C STK39 NREP DISC1 ABCE1 BDP1 SPTBN4 OTP KCNH5 AP5M1 MBOAT2 PWWP3B DEUP1 NRIP1 SMARCC1 SCAF8 RPE PRDM5 TMTC1 PGGT1B MEAF6 TBC1D16 NR2F2 CUX1 KIF21A LEPROT MBLAC2 ZNF587 ISL1 SPAG17 UTRN SLFN11 DGKH ETAA1 BRD7 NANOG TRIM37 OTOR LPP USP48 NDFIP1 HYCC1 PPP1R9A SACK1G RBM39 SPRR2E MTAP RAB30 AKAP6 FER RNF11 RASA1 ODAD2 PHEX SGCD LONRF3 TRIQK GINM1 XPR1 STOML3 ANK3 DNAJC21 GATC ZDHHC17 HECW1 FCRL4 ENPP6 ILRUN RNF125 ODAPH PTGS2 LDLRAD4 CAPZB PAK2 LIG4 BORCS7 SPATS2L PCTP MTURN ZBTB14 KCNJ13 FAM227A KCNMB4 ARFGEF2 BAZ1A MPP1 CSGALNACT2 COL1A2 RMND5A CHL1 SPATA13 CHD6 LRRC55 MCF2 ITGA6 RNF144A CYSLTR2 CNTN3 DDX3X E2F4 RIC8B SHPRH FGF9 SLITRK4 NEGR1 PRDM6 SLITRK3 CCER1 PTGDR SHOX2 CDK12 TINF2 B3GALT2 PYGO1 PDE4DIP QKI LYST ZFPM2 ARFGEF3 SPRR2F EIF5 NDUFAF7 ZNF621 UNC5D FAABTP FAM32A DIS3 MEST STARD3NL DBF4 MTMR4 ADAMTS3 ARHGAP23 KLRD1 GCC2 CHEK2 DST KMT2C UCP3 PDZD2 IFIT5 EML1 RIPK2 ETV7 SLC25A3 TRIM59 TCEAL9 ATP6V1C2 C1orf94 MPEG1 PDAP1 EGFR PI15 SNX30 ST3GAL6 AKAIN1 ERCC6 LARP1B IFT70B MOCS2 UBE2B EDNRB CTTNBP2 UBE4B JAK2 CUL4B NR3C1 RND3 CEP76 KCNH7 CEP78 SLC16A7 COL1A1 PTGR3 FAM217B ZBTB43 TZMP1 CHST9 NTM ACADL KLHDC10 CEP120 CIT CRB1 PMP2 ACSS3 SETD7 PBX3 ZKSCAN1 IAH1 MLIP ALG10B SMC4 RBMS1 CHD7 PAWR DYRK2 ANKRD50 CFAP263 AASDHPPT TSC22D2 ALKBH8 PDE3B MAT2B FLRT3 RAB3GAP2 CLEC2A ZHX1 MAP3K1 MYOCD ASXL3 KCTD16 CSPP1 MYO10 MIER1 FILIP1 IFT80 YWHAB MICOS10 TNRC6A PURB C8orf34 BDNF RB1 DHFR2 ZSWIM6 KCNH1 CCT4 BRD10 TENT2 ZNF704 ATXN7 CPD SRSF10 SELENOI SP4 EEA1 SWAP70 GRM4 PROS1 CYP24A1 RAB3B SAR1A TUSC1 SPA17 DCAF16 SSBP2 GABRA4 KNL1 NOL8 DLX4 TM9SF3 IPO5 PPP1R21 C11orf58 VWC2 WNK1 KPNA3 MN1 FAT3 CCSER1 GPR42 HHIP SSR3 UCMA DSG2 CCND1 PAK5 MAP4K3 RPS6KA5 CAPRIN2 ERP44 ANKS1B FAM120C FLI1 IFRD1 PLCE1 RAB10 ZNF283 RBM48 ZNRF3 BROX MAP2K6 RALGAPA1 TMTC3 MUC22 HELQ FHDC1 ABHD12B KCNMB3 ADAMTS6 CCDC91 FAF1 CAAP1 ELK4 MAB21L2 PTCH1 FAXC TCEANC CCDC93 ARL5A PTCHD1 SPECC1 ADAMDEC1 IFT70A TTLL7 CENPC SUB1 B3GALT1 CTAGE15 GCNA REPS1 NEMF SKP1 SCAF11 ITPRID2 MIB1 CEP135 MARCHF6 PDE1C SNX25 DAB1 GABRA1 REPS2 ADCY2 TAB2 ARHGAP28 HACD1 ICE2 C1orf21 ACSL4 NLGN2 BLOC1S5 PABPC1L MGAT4C FST STAT3 PPP4R3B THSD7B NAB1 ENOX2 ATP11B UTP23 SRSF1 IPO9 GPM6A SS18L1 CHN1 FBXW2 DCC MAP1B COL12A1 ADAT2 RICTOR PCDH9 YIPF4 TNFAIP3 SARAF SNCAIP ADNP YY1 RFX3 KLHL31 UBE2H WDR47 RNF38 KLHL14 XKR6 PSMA4 RAI14 LSG1 PHF3 CPSF7 CTAGE6 TRIP12 PKN2 CCDC30 MAP3K13 TBC1D14 CCDC144A TMEM170B NTRK3 PMEPA1 SLC22A10 ERVV-1 RBM18 MLLT3 DACH1 PTK2 STXBP5L SECISBP2L PUS7L SMARCAD1 SCEL IL17RD OLA1 IGSF10 SLC44A1 HNRNPL ARHGAP35 CKS1B STEAP4 CDK6 KAT6B BTBD8 GPRIN3 CCDC191 LPAR3 NKTR OGA FAM43A SMIM15 PJA2 SIX3 PCDH17 RNF138 COL13A1 PLCXD3 LRRCC1 PHIP AKT3 GRK3 OSTF1 MTERF4 ZNF233 ICE1 PPM1E CEP350 HRK CACUL1 DYRK1A LARP7 SIGLEC1 CDH20 LRRC39 HAPLN1 JADE3 USP8 TTBK2 SLITRK5 SPOPL ADAMTS5 MTCP1 NCBP1 RUNX2 PABPC1 MAP3K20 NWD2 SH3BGRL RNF113B MARK3 NDUFA10 DDX52 SMIM14 RASGEF1B CGGBP1 CEP192 COPS2 ZC3H14 ARPP21 GFM1 TMEM64 CXorf38 ACVR1C DHX30 SARM1 KCNMA1 KCND3 MATCAP2 RGS16 DNAH6 KCNK5 TMEM69 CELF1 TBC1D32 MBNL1 NDST3 FERRY3 ZFP36L2 OGFOD1 AUTS2 BMX ACBD5 HNRNPR GALNT5 ATAD2 ODF2L STEAP2 API5 CBR4 KRABD4 SLC35E3 ACSM5 PCDHA10 FAM111B PELO NAALADL2 RLIG1 LYVE1 NIBAN1 EBF2 AP3M1 TCF12 SCN9A AGBL5 USP6 ZNF382 PKNOX2 AKAP11 DENND6A ANKRD28 ANKRD36B MAP9 OSBPL8 CSNK2A2 NOG CCNT2 CDKL5 INSIG1 CNTN5 DTWD2 RASAL2 TMEM233 UCHL5 WNT3 B4GALT1 BMPR2 SLC5A12 MELK TWSG1 ENAH RPL31 ZMYND8 RGS18 DZIP1 TRIM13 IRGQ CCDC152 CLSTN2 SLC60A1 RCC2 LUC7L3 FXR1 NRCAM CDH6 NCK2 SEMA3A SHISA6 LRP1B SELENOT ZBTB24 BCL2 SLC7A14 ACVR2B UBE2R2 TRIM8 ARIH1 CLASP2 ANXA8 USP49 ATP2B4 SSBP3 RHD MEIS2 MED13L RGPD1 RSPO3 KIFBP FMNL1 TDRD3 MTSS1 PCDHA6 STAG2 SLC5A1 PSMD7 PHC3 LACTB SLC44A5 GPRASP1 SAR1B C5orf24 CCNI GNGT1 TMEM236 ATF7IP2 DRC9 RAPGEF6 TRMT9B PRP4K SPRY3 WDR33 MIGA1 TNNI3K DDX5 PNRC1 ABTB3 SPRED1 ZFP14 BCCIP SCOC ZNF549 SLC4A4 DDHD2 MMACHC ACSL3 RO60 CCDC85C MKKS SOST DSCAM PUM2 ANKRD26 AGFG1 SLC44A3 MAL2 LIG3 ZNF678 RBPJ ZNF207 SCAMP1 DOCK8 ADGRL3 CLMP ZNF197 ST18 BACH2 GRAMD1B FZD1 MYO5C MTERF1 YAP1 KSR2 FICD ZNF572 CYP4F3 SATB1 ZG16B ISX HOXA1 TTN TBPL1 TP63 TRIM71 PFKFB2 KCNB1 STPG2 EBF1 ATRN BMPR1B CD80 GAB3 FNDC3A REL RBM20 SAMD4A WAPL HSD17B4 ACTR3 BCAT1 STX6 SMIM18 FIGN SSPN KLHL24 PPP6R3 OTX2 AMMECR1 SHOC1 SLC24A2 SLC1A2 GRIN2A TPST2 CEP41 ARL4A SLTM PCGF3 RBM26 AGO3 XRN1 TMEM242 RASSF5 CDC6 TENM1 PTPN14 STT3B RPS6KA3 EMC4 RANBP17 PROX1 EPN1 ELOVL6 SMIM13 MRPS23 MTHFD1L BCAP29 COBLL1 BLZF1 HDGFL3 KDELR2 DNA2 WNT5A HBS1L ARHGAP24 TRIM24 MBNL2 SMARCD3 FGF7 FAM9C GPATCH2L GNAI3 WNT2B USP27X FRMPD4 NEDD4L KCMF1 CELF2 RPRD1B BRAF IZUMO1 CA13 APPL1 SYNJ2BP GNB4 ARHGAP42 LMX1A HNRNPD ZBTB37 TIPARP TSPAN9 TET1 IL20RA BNC1 DR1 FMR1 POMP CENPF SCD5 TMEM245 ZDHHC21 SLC35B4 EPB41L4A DNAL1 ZNF583 SDHC BIN2 SUCO EDIL3 ZC3H6 KDM5A ASH1L ITGA1 CAPRIN1 MTUS1 NLGN4Y DNAJC6 SFSWAP NT5C1B IPCEF1 KDM6A CREBZF NAP1L3 ALDH5A1 WDR59 BLM CDC14B DCUN1D3 FPGT NCBP2 RNF217 CD200 STON1 MAGI3 NUS1 KCNN3 NOS1 MID1IP1 HSD17B10 ZNF440 BCAS4 DGKE UBE2E2 SMLR1 TOMM70 TXNL4B REXO5 KMO RUFY3 LRRN1 DPF3 HSPH1 NSD3 PPM1L DMRT2 NASP MDGA2 C18orf63 PTPN11 RSBN1L TDRD6 MARF1 GPR143 DIAPH2 PCNX4 BAALC FBXO22 CAPZA2 FCRL3 FBXL3 MON2 TEAD1 PROSER2 KDM7A PEAK1 HMGB1 CRIM1 FBXO45 PCGF5 PRMT9 MRPL42 AAK1 UGGT1 HTR2C NDUFC2 CREB1 F8 ZSCAN30 MTREX IGF2BP1 IER3IP1 ZNF442 NEK4 RPGRIP1L SATB2 CCDC14 DYRK4 CACNB3 GRAP2 CLOCK DSE ZFHX3 ABCA1 PGK1 PANK1 STAM2 SLC5A3 NLK CWF19L2 PPP1R36 SORBS1 S1PR3 COL4A4 PCDH10 ZNF638 TMEM200C RBMS2 NAA25 PGM2L1 CDK15 NSD2 TTC29 AKAP19 KLF3 RDH11 GRM8 SHC3 SRGAP1 ANKRD30A TRIM72 NETO2 SELENOK GGCT FAM221B ATXN7L1 RC3H2 ST6GAL2 MYOZ2 CASK PCSK6 IL6ST AGO4 WDR7 SORBS2 KDM3B EIF4E3 ADGB GOPC GALR1 CXorf65 MAP3K7 DBT MBTD1 TARDBP PALS2 ZNF644 TRIM31 ZNF674 KLB ANK2 KLF10 BPHL MECP2 EXTL2 GPSM2 SBSPON NEXMIF S100PBP TCEANC2 ETS2 TMEM67 IPO11 KCTD3 CEP85L DOK6 KLHL15 SCD ANKEF1 FZD10 ITGA11 MORC4 NUFIP2 UBOX5 CD226 CACNA2D1 RAB11A MXI1 SANBR MBNL3 CD44 FAM13B DNAI7 ABLIM1 SLAIN2 A1CF DENND4A ZNF536 LAMP2 ZEB1 FBXO28 KDM5B CBFB ZFAND4 ZNF273 ZNF37A EIF4G3 RAB11FIP2 EPSTI1 SPRR2B ZNF518A RAB9B PPIG ERI2 PLA2G4E CIP2A PDCD6IP SMU1 PTGER3 DNM1L REV1 LCOR POU5F1B WIPF1 USP25 GOLGB1 EXT1 CREG2 CD38 TOX SPRY1 HYCC2 TTL NNT MYO9A SETX CHPT1 KIAA0232 ANKRD39 LRRC9 PLIN1 SYNRG PLEKHA8 N4BP2 MACROD2 SRSF5 TRPM3 ZNF480 LLPH ZNF212 CROT AKAP5 ZNF235 GOLM2 NIT2 RANBP2 GSPT1 ALG11 CDH11 BRCA1 PRR14L AIFM1 KLF5 ZBTB8B ZNF285 BNC2 CLNK PLEKHA1 PHACTR2 ITPR2 ASB8 SLC4A7 TENT5A TPP2 NALF1 CYB5D2 YEATS2 PHF6 TCAIM STMP1 DNAJB11 PAQR3 RBBP6 NRN1 TBX18 MAN1A2 ZNF516 TLX3 FSIP2 RAB2A HSPBAP1 CAMK1D EPHB4 BHLHE41 USP9X RIOX2 MCFD2 CENPE PDCD1LG2 ZNF620 ZNF322 IL6R PPP1CB NOL7 XAF1 TMED3 RIMS1 GBP7 PIK3R1 SYT17 CLIC6 FUT9 RBM45 NFIB GSK3B TET2 UBE2V2 DDX25 PPM1K METTL21A HSBP1 NCKAP1 APELA TIAM1 POLK GLDN ARSJ PTPRG SMG1 ZNF534 LOC128125822 AMPH MED29 KLF7 PIK3CA PPTC7 HIVEP3 TOGARAM1 ZNF503 PTEN ERICH3 PDE6A SOX2 FOXP1 FAM177A1 AP1M1 TBC1D8B IFIT2 WDHD1 LRP6 HSPA4L TCF4 PHF14 RPGRIP1 SLC7A11 ILDR2 RORA CLIP4 SRRM4 SLC9D1 ZC3H12B HNRNPM EIF2AK2 UBE2Q2 EBF3 CCDC181 USP3 CHD9 LMBRD2 CBX5 SNAP91 JMY CNKSR3 NECAP2 COL6A5 PPP1R42 HERPUD1 TGS1 CTNNA3 LRIG1 RASGRP1 KCNU1 LRTM3 NCAPG MEGF10 MYO18B EPS15 BICD1 COP1 RASSF8 SLC24A5 PLXDC2 ATRX POGLUT3 FABP2 GVQW3 CREG1 ZNF302 DNAAF9 REV3L DNAI3 VASH2 ARHGAP15 FGB PPP2CA MIA3 GRM3 CCDC170 XRCC2 PCDH19 RPAP2 CSNK1G3 SLC25A12 RUNX1T1 MAPK8 GOLPH3 GRIA4 ELAVL1 MAGEA2B STOX2 THUMPD3 PEX19 PEX26 DZIP3 GRIN2B GALNT3 TAOK1 AFF1 SLC4A10 NCOA2 DTWD1 LUZP4 NPIPB2 SERTAD2 MCM8 JMJD1C BPGM LAMC1 NEDD9 VGLL3 GART NLN TRIM44 CHD4 TPM1 MESD PRLR CNTNAP2 LYSMD3 STXBP4 DDAH1 DCUN1D4 TNRC6B EZH2 GLIPR1 YWHAG STX7 NT5DC1 RFX7 ZNF648 LNPEP CSNK1A1 AZIN1 GLRA3 ZNF367 GRIP2 FBXO9 PPHLN1 HS6ST3 CUL2 FAM135A HNRNPF GIMAP1 TRERF1 CDH19 WDFY2 TBC1D31 CAST TSTD2 SAXO6 DCLRE1C HDAC8 TLCD5 SASH1 EN2 RYR2 PAPPA2 EPHA5 C12orf56 ZIC1 IFT54 NIPBL TMEM109 BCLAF1 DEFB132 CBL BNIP1 FARP1 QSOX1 BTLA STC2 CERT1 APC FGF2 SNX1 SLC10A1 GYPA MOB1B TMEFF2 MGAT5 RAB8B WDR48 ARL6 PI4K2B CCDC38 TACR3 CTTNBP2NL NCOR1 PITPNC1 PTCD2 PLEKHA3 PTPRT YBX1 LIN9 POU2F1 DDX3Y TMEM43 PIAS2 DHX36 ARL5B SLC2A13 HCN1 MEF2C SPCS3 SCNN1G SOCS5 CDCP2 OSBPL6 FSBP TRIM55 RWDD2A ZNF721 ULBP1 MBP ICA1L DNAJC15 CCSAP SLC17A4 YAF2 EFHB BRWD3 ALG14 CYBRD1 PDK1 FZD4 PDS5A MYT1L KLF12 XKR4 TRHDE RGS5 ZNF582 ANKUB1 PCSK1 LHCGR INO80D PAX6 TEX15 WASHC4 DGKI PATE4 JAM2 KCNJ6 TMED10 GIPC2 MINDY2 LMNTD1 UBIAD1 POU3F2 JAKMIP2 TPH1 PAFAH1B1 GNS NLGN1 SLC25A36 GLIS3 ZNF26 ST8SIA3 MTMR6 DDIT4L RB1CC1 ABI2 FAM53A SLC35A3 RAB27B TMEM47 OXCT1 MRPS9 UBN1 GABRB2 PPP2R5E PTPN2 FAM204A ONECUT2 DNAJC10 MRTFB WDR26 HIPK2 IRF2BP2 POC1B PPP4R1 FLRT2 CYP3A5 KBTBD11 SKIC3 CDC14A NR1I2 ZNF182 RAP1B SHC4 BICRAL FZD3 ETF1 AIMP1 SLC8A1 DSEL KRR1 RBM15 NHSL3 MEX3A CCDC125 MNAT1 CCDC66 INVS TMEM132B DERL2 TMEM106B DCP2 FOXN3 ATXN7L3B RPRD1A LPGAT1 ME1 SLFN13 DDHD1 FCHO2 SOX11 RBMS3 SIKE1 CCDC88A STK17B MTDH CDNF SMC1A NUP43 MARCHF1 CORIN DMTF1 THAP2 SYT14 NABP1 SLC38A4 VCP TECRL ZBTB10 CHD2 ZCCHC14 BCDIN3D ATF2 THRB DMD PEX5L CADM1 POLR1B GUCY1A2 FGF13 ZRANB2 ARMC8 SCAF4 BZW1 SOCS6 USP15 MAGEA2 MTF2 UBE2W RALYL POLE3 C15orf40 BRWD1 TMEM260 EDNRA NFAT5 DLX1 LIN54 PRPF38A TMEM212 PDE10A SACK1F PLCL1 IKZF2 TRIM33 TSC1 KMT2E ZBTB18 NHLRC2 SMAD2 RPP14 DHFR VCAN YES1 APOL6 SLC25A24 CEBPG SMC5 HABP4 TP53BP1 CBX8 BAG2 MFHAS1 C3orf38 PLAG1 CFAP97 LMO3 PHF13 PCLO E2F3 FRY DTX3L FAM110B H2BC7 USP34 PACC1 PWWP2A PITPNB RAB21 APOLD1 ENKUR NAV3 KCNJ2 MAML1 GPD2 MYO5A CATSPER2 PGR AP3B1 MND1 PRKDC FAM76B MIPOL1 CDS1 PHF21A
Column: media-9.xlsx-GENE_all-Unnamed_50
Caption: the total 64 miRNAs identified, 50 had targets commonly predicted by all three software (**Supplementary Table 7**)

Genes (300): AMMECR1L SGCZ PCDHGC5 SIX3 FXR1 BAALC PCDHA1 FAABTP TBX18 RFX7 ANKRD28 FBXW2 SNAI2 PBX3 PTCHD1 SLAIN2 RBM7 MPZL2 PCDHGA3 LCE1A CD226 RCBTB2 SCEL PCDHA9 TSC22D2 ZNF516 ASH1L FOXN3 ZCCHC14 MESD ZNF704 PCDHA6 ZRANB2 LRRTM4 TNRC6B NAB1 FZD10 MAGEA2B PPM1K PRMT2 SPTSSB DLX5 ENDOD1 ABTB3 MTMR4 C1orf21 CCDC88A AKR1C3 SLITRK6 GRB2 TRIP12 AFF1 ZSWIM6 ZNF480 PCDHGB5 ASB8 NFAT5 STT3B FAM221B PRPS2 ZFHX3 PTPRM PCDHAC2 ZNF354C UBE4B CALCR NIPA1 PCDHGA8 POU2F1 RASSF5 PDE10A PTS PCDHGB2 PCDHGA11 MPI NUTF2 KRABD4 PCDHA7 STARD3NL ADRA1A LRRK2 SLC5A3 EFHB METTL21A FAM13B GPSM2 MTF2 CDK5RAP3 ATP2B2 GABRA4 KDELR2 OPRM1 KCTD3 GRIN2B PCDHGA2 PCDHGC3 RCAN1 CUL4B ZHX1 CRTAM TTBK2 ERP44 EXO5 TIMMDC1 SERTAD2 PCDHA11 C5orf24 PWP1 PCDHA8 JOSD1 PCDHGB4 RSPO3 SKIC3 NEFM DDHD2 VSTM2A GRM4 PCDHA10 PCDHA2 ENKUR HS3ST5 PCDHA4 CLOCK RBPJ NR2F2 MTERF1 CFAP57 SLC24A2 PCDHA5 PCDH19 RIMS2 SPATS2L CDK6 DLC1 SYT14 PCDHGB6 KCNH7 ENOPH1 MINDY2 PPP2R5E PCDHGA4 ZFYVE28 SETDB2 UNC93A ETV7 NRG4 PCDHGA1 YAP1 CHL1 PCDHGA7 MAGEA2 WNT5A PDSS1 MBNL3 TENT5C GNAI3 UCMA USP25 SNX1 NCOA2 FAM43A RAB28 RCC2 PGRMC1 MSL3 MARK3 ADCYAP1 MAP3K4 SLC35F3 VPS4B PDCD6IP HNRNPL BNIP3 THAP6 PCDHGA6 FAM169A SCAMP1 TTN IKZF2 BTF3L4 PTBP1 GAPT PRDM5 UBE2QL1 DZIP1 NLK SLC17A4 SLC35B4 HIVEP3 NOM1 SERPINB2 WNK1 KDM7A HSD17B4 PTPRQ ACSM5 DCP2 KCNB1 SCN2A PTP4A1 TNNI3K CDHR3 NAALADL2 CEP350 RFX3 SGMS2 PCDHGB1 BNC2 KLF7 PAPOLA PNRC1 PCDHGA12 COL1A2 PCDHA3 DGKH MALT1 CORIN PHF6 ME1 SOX2 LRRN1 ZC3H12C PCDHA13 STXBP5 ADAMTS6 CDS1 PCDH9 ZNF540 PCDHGA9 CWC27 QKI PNRC2 SOST RDH11 SRGAP1 C8orf34 FOXE1 LPGAT1 NRN1 PCDHGB3 ARHGAP28 CAMK1D BCCIP FPGT-TNNI3K TMEM33 PCDHA12 IGSF11 RBM41 PCDHGA10 SLC7A11 CCNYL1 PCDHGC4 EIF4G3 YEATS2 ANK2 PWWP2A PAK2 SLC25A24 ABCE1 PMEPA1 SMYD1 KCNMA1 KCNN3 CDC37L1 DERL2 GCNA BACH2 RB1CC1 GVQW3 PRMT9 LUZP4 LAMP2 APPL1 CREG1 CCND1 FER PCDHAC1 UBE2R2 SESN3 POLH NABP1 AMPH IDH3A INSIG1 PDE6C FABP2 PCDHGA5 MOB1B MYO5A PCDHGB7 TSPAN17 ANKRD45 SPRY1 RAB3B KCNJ16 CLEC2A ZDHHC17 GLE1 FOXM1 SCNN1G
Column: media-9.xlsx-GENE_all-Unnamed_51
Caption: the total 64 miRNAs identified, 50 had targets commonly predicted by all three software (**Supplementary Table 7**)

Genes (341): ACTR3 ATP1A2 CTIF SOX6 ERAL1 ZNF154 ZNF682 VSTM4 DTWD2 SMAGP HHLA1 TF OGFOD3 POLDIP2 EIF2B2 DYRK1A EFHC1 PLEKHG4B FLII MRTFB ELFN2 TMEM147 SPARC SEMA4F DNAJC27 LCN8 HEMK1 CDON TET2 PTPRN ZNF287 SPIN3 KIFC2 TLCD3B DGKH AKT3 GPC1 SYNGR1 PARPBP AMPD2 AGBL1 MRPL19 TNR CCHCR1 CIITA S100A1 DOCK10 PCYT2 CPNE8 CCDC85C BTBD1 ANKRD42 CDHR3 DGAT2L6 SLA2 PTK7 NFX1 SEC14L2 BTD CADPS GLDN USP8 SEL1L3 FKBP9 CHDH KSR2 POR EXOSC2 RELA CSNK1G1 STN1 BLVRB MED16 PDLIM7 CLSPN ABCC3 VIT PCCA INTS7 EIF4E CDKL5 STAT2 MRPS12 SREBF1 MS4A8 ATG5 RGS10 ICE2 IRF7 NAALADL2 ADGRF3 POFUT2 MAPK4 ATP8A1 ZNF616 SLAMF8 MEGF11 ZNF445 SLC33A1 C5orf63 ATXN2 SLC18B1 PHF14 ALG14 NKPD1 HAUS7 CSTPP1 PLAGL2 PALD1 HS1BP3 LPAR2 LEMD2 ZNF135 MTG2 SLC39A10 KRT10 MLYCD MS4A7 NSUN3 FAN1 SHPRH CAMK1D LOC389831 NRIP2 CFAP298-TCP10L RPL27 RFX7 FAM153A PRR15L GUCY1A1 ZMIZ1 MED29 ANKRD23 SLC7A7 PANK2 ZNF816 PHF8 FARSA CLK3 ARL6 LGI4 SCAP NFKB1 SLC38A1 XRRA1 DCUN1D4 TRIM67 UBE2Q1 SUN2 VPS4A KLK3 GIPR SAT1 NTRK3 LITAF STOML1 DERA MEGF6 SLC12A5 PCNX2 CPSF6 KDM7A THOC5 IL4I1 ACSF2 HIF1AN FKBP6 ZNF592 IMPDH1 SLC60A1 SEPTIN8 SCN1A ZSCAN31 RHPN2 UBN1 CFAP91 RNASEH2B STXBP6 SPATA20 SCAMP4 ZNF276 PDXK ZNF85 EME2 MAGI2 MGAT4C RTEL1 NCAM1 ZNF765 DDX52 REPS1 SLC30A2 ATP6AP1 ZNF229 MCF2L SLC26A3 SGMS1 ATG9A HJURP ATP7B SPTLC3 USP54 HCN1 ZSCAN22 ANKRD39 CEP15 FASLG SIGLEC6 HS6ST2 MAP3K10 ZBTB43 OSBPL7 PGBD5 UNC13C SLC9A7 POLE MKS1 ZNF354C TMCO1 GINS4 POLR3A CACNA1E PLEKHN1 TRAPPC2L PCNX1 ABAT CBX7 AGAP1 DLG3 COLEC12 LRRC49 UBE2H TTC7B ZNF514 SLC43A2 NPHP4 SH3PXD2A VLDLR APLF ATP2B1 KLK2 EPB41L5 EXTL3 FGD6 BRWD1 TLCD3A ACSF3 BBS1 SLC25A15 TRIM9 CNIH3 KIN ADSL ZNF248 MPZL1 ZNF385C KMT2A KIAA0319L ELOVL4 UBE2D3 SWT1 PC IQSEC2 CDK6 HARS2 RNF215 AK2 TSPYL1 P4HB TXNDC2 TXNL1 AKT2 MINK1 OR10H5 STEAP4 LRRIQ1 TMEM41A MPV17L NOS1 RNPEPL1 CDK15 OR14J1 PCDH1 CNNM2 CD93 CHAT ARHGEF18 NFIX SMIM7 ANTXR1 PLAG1 METTL16 EVL SSBP2 RFX6 SGSM2 RC3H1 GNA11 LRRK1 TCTN3 MBTD1 INPP5K DBNL BMP1 FBXO22 KIAA0319 APOBEC1 SLC34A2 C4orf54 KRTAP5-7 DNAJC17 IRAK3 VAV3 SEPTIN6 PPP2R2C CREBZF KLC1 ENTREP2 KMO SMARCE1 ZNF652 RAB6B MIDEAS TMEM65 GABBR2 ANAPC11 YY1 SLC5A9 CLVS1 DECR2 DSN1 GRIN2B ACOT8 NPNT MEGF8 POLR3H KRTAP5-4 CCDC88A CREB3L2 LIMS1 MRE11
Column: media-9.xlsx-GENE_all-Ov_miRNA_EV_18
Caption: the total 64 miRNAs identified, 50 had targets commonly predicted by all three software (**Supplementary Table 7**)

Paper: PMC10245807 (part 6 of 20)
